Paper: PMC7825994
Gene lists read by software from the paper's tables and supplementary files (Rummagene). Names were converted to human gene symbols, whatever the organism studied; row order is not kept.

Column: mmc1.docx-0-original_identifiers; mmc2.doc-0-original_identifiers
Caption: Supplementary data 1
Genes (28): ABCC1, ADCYAP1R1, AOX1, CALCR, CALCRL, CRHR2, FDX1, FDX2, GCGR, GHRHR, GIPR, GLP1R, GLP2R, MLNR, NOS1, NOS2, NOS3, PADI1, PADI2, PADI3, PADI4, PADI6, PTH1R, SIVA1, TFPI, VIPR1, VIPR2, XDH

Column: mmc1.docx-0-converted_identifiers; mmc2.doc-0-converted_identifiers
Caption: Supplementary data 1
Genes (23): ABCC1, ADCYAP1R1, AOX1, CALCR, CRHR2, FDX1, GCGR, GHRHR, GIPR, GLP1R, GLP2R, MLNR, NOS1, NOS3, PADI1, PADI2, PADI3, PADI4, PTH1R, TFPI, VIPR1, VIPR2, XDH

Column: mmc1.docx-1-original_identifiers; mmc2.doc-1-original_identifiers
Caption: Supplementary data 1
Genes (72): ANGPT2, ANXA11, APCS, ARMS2, BRAF, C1QA, C1QB, C1QC, C1R, C1S, C2, CABLES1, CCN2, COL18A1, COP1, CRP, CXCL8, CXCR2, DPYD, EGFR, ERBB2, F2R, FCER1G, FCGR1A, FCGR2A, FCGR2B, FCGR3A, FCGR3B, FLT4, FN1, FYN, GGH, HRAS, HTRA1, IDH1, KDR, KIT, KRAS, MET, MMP1, MMP2, MMP9, MTHFR, MYOD1, NF1, NF2, NOS2, NRG1, PGF, PIK3CA, PIK3CD, PIK3CG, PIK3R5, PRL, PTGES, PTPRU, RALGDS, SERPING1, SHMT1, SHMT2, SLC19A1, TERT, TGM2, THBS2, TP53, TP73, VEGFA, VEGFB, VEGFC, VEGFD, VHL, VHLL

Column: mmc1.docx-1-converted_identifiers; mmc2.doc-1-converted_identifiers
Caption: Supplementary data 1
Genes (60): ANGPT2, APCS, ARMS2, BRAF, C1QA, C1QB, C1QC, C1R, C1S, C2, CABLES1, CCN2, COL18A1, COP1, CRP, CXCR2, DPYD, EGFR, F2R, FCER1G, FCGR1A, FCGR2A, FCGR2B, FCGR3B, FLT4, FN1, FYN, GGH, HRAS, HTRA1, IDH1, KDR, KIT, KRAS, MMP1, MMP9, MTHFR, MYOD1, NF1, NOS2, NRG1, PGF, PIK3CA, PIK3R5, PRL, PTGES, PTPRU, RALGDS, SERPING1, SHMT1, SHMT2, SLC19A1, TERT, TGM2, THBS2, TP53, TP73, VEGFA, VEGFC, VHL

Column: mmc1.docx-2-original_identifiers; mmc2.doc-2-original_identifiers
Caption: Supplementary data 1
Genes (25): CEBPA, EEA1, EGR4, G6PD, GPI, GSTA1, GSTA2, GSTA3, GSTA4, GSTA5, H6PD, HARS1, HNRNPA1, MRGPRX1, NPPA, PGLS, PIK3C3, PIK3R4, RBSN, RFFL, TLR9, TNF, TNFRSF1A, TNFRSF1B, UGGT1

Column: mmc1.docx-2-converted_identifiers; mmc2.doc-2-converted_identifiers
Caption: Supplementary data 1
Genes (23): EEA1, EGR4, G6PD, GPI, GSTA1, GSTA2, GSTA3, GSTA4, GSTA5, H6PD, HARS1, HNRNPA1, MRGPRX1, NPPA, PGLS, PIK3C3, PIK3R4, RFFL, TLR9, TNF, TNFRSF1A, TNFRSF1B, UGGT1

Column: mmc1.docx-3-original_identifiers; mmc2.doc-3-original_identifiers
Caption: Supplementary data 1
Genes (27): APBA1, APBA2, APBA3, APLP1, APLP2, APP, EPX, F2R, IL1A, IL1B, IL1RN, IL36B, LPO, MYD88, PTGS2, SIGIRR, TICAM1, TIRAP, TLR10, TLR2, TLR3, TLR4, TLR5, TLR6, TLR8, TLR9, TNF

Column: mmc1.docx-3-converted_identifiers; mmc2.doc-3-converted_identifiers
Caption: Supplementary data 1
Genes (21): APBA1, APLP1, APLP2, APP, EPX, F2R, IL1B, LPO, PTGS2, SIGIRR, TICAM1, TIRAP, TLR10, TLR2, TLR3, TLR4, TLR5, TLR6, TLR8, TLR9, TNF

Column: mmc1.docx-4-original_identifiers; mmc2.doc-4-original_identifiers
Caption: Supplementary data 1
Genes (23): ABCB11, ABCC1, ABCC2, ABCC3, ALB, ARRB1, C3AR1, C5, C5AR1, C5AR2, CCL18, CCL26, CCL27, CX3CL1, F13B, F9, FPR2, GNAI2, NHERF4, RDX, SDS, SLCO1B1, SLCO1B3

Column: mmc1.docx-4-converted_identifiers; mmc2.doc-4-converted_identifiers
Caption: Supplementary data 1
Genes (15): ABCB11, ABCC1, ABCC2, ABCC3, C3AR1, C5, C5AR1, CCL26, CCL27, F13B, F9, FPR2, GNAI2, RDX, SDS
